Paper: PMC13679325
Source: Rummagene, which extracts columns of genes from supplementary tables. Genes are given as human symbols even where the study used another organism, and not in the table's order.

Column: v1.xml-Table_1-Gene
Genes (6): ADAM17, BAMBI, DLL1, NOTCH1, RBPJ, SKI
